Paper: PMC4999138
Gene lists read by software from the paper's tables and supplementary files (Rummagene). Names were converted to human gene symbols, whatever the organism studied; row order is not kept.

Column: pone.0161504.s004.xlsx-S4_Table-S4_Table_Genes_Pool_1-_down-regulated_in_both_Normal_and_PE_placentae
Caption: significantly (p< 0.05) down-regulated in both NP and PE (n = 846; Fig 4A; **S4 Table**)  Genes down-regulated in both NP and PE placentae.(XLSX)  Click here for additional data file
Genes (816): AANAT, ABCA13, ABCC12, ABCD2, ABCE1, ABCG5, ABCG8, ACMSD, ACSM2A, ADAD1, ADAM11, ADAM22, ADAM32, ADARB2, ADCY2, ADCYAP1, ADH4, AFM, AGMO, AGXT2, AHRR, AIMP1, AJAP1, AKR1C1, AKR1C4, AKR1D1, AKR7L, ALDH1L1, ALX1, ALX4, AMELY, AMPD1, AMPD2, ANGPT4, ANKRD2, ANKRD29, ANKRD30A, ANKRD34B, ANKS4B, ANO4, ANXA10, APOA2, APOA4, APOBEC1, APOC4, APOH, AQP4, AQP5, ARHGEF4, ASAH2, ASB10, ATP1B4, ATP2A1, ATP2B2, ATP8A1, AVPR1A, AVPR1B, B3GALT1, B4GALNT1, B4GALNT3, BARHL1, BCL2L15, BDH2, BEX5, BHMT, BHMT2, BLK, BPIFB1, BRSK2, BTNL8, C10orf67, C11orf87, C12orf42, C14orf119, C16orf82, C1QTNF9B, C2CD4A, C8A, C9, CA7, CABS1, CACNA1E, CACNA1F, CACNB2, CACNG3, CACNG8, CADM2, CALCA, CAMK2N2, CAPN13, CAPS2, CAPZA3, CASR, CATSPERD, CATSPERT, CBLN1, CCDC110, CCDC141, CCDC196, CCDC38, CCDC57, CCDC7, CCDC70, CCDC71L, CCDC83, CCER1, CCL11, CCL17, CCNA1, CCR5, CCR8, CCSER1, CD101, CD1B, CD226, CD8B, CDH4, CDHR3, CDK15, CDX4, CEACAM3, CEACAM7, CELA3B, CELF3, CELF5, CEP170, CFAP157, CFAP43, CFAP44, CFAP47, CFAP95, CFC1, CFHR2, CFHR3, CFHR4, CFHR5, CHD2, CHD5, CHIA, CHL1, CHRM1, CHST9, CIB4, CIMAP1A, CIMAP1C, CIMIP6, CLEC3A, CLEC4F, CLPS, CLVS1, CNDP1, CNGA3, CNGA4, CNGB3, CNOT6L, CNTD1, CNTN1, CNTN3, CNTN6, COL10A1, COL19A1, COL4A4, CPB2, CPEB1, CPO, CPXCR1, CRISP1, CRYBA1, CRYBA4, CRYGA, CRYGC, CRYGD, CSAG3, CSMD2, CSMD3, CSN1S1, CSRP3, CST9L, CT45A5, CTAGE1, CTRC, CTTNBP2, CUL3, CUX2, CXorf65, CYP17A1, CYP2A7, CYP2C18, CYP2C19, CYP2C9, CYP3A4, CYP3A7, CYP4F11, CYP4F8, DAB1, DACH2, DAPL1, DCC, DCSTAMP, DDX4, DEFA6, DEFB118, DEFB4A, DENND1B, DGKI, DLGAP2, DMBX1, DMRTA1, DNAH12, DNAH8, DNASE2B, DNMT3L, DRC1, DSG1, DSG3, DUSP21, DUX4, DYDC1, EEF1A2, EFCAB12, EGF, ELAPOR1, ELAVL2, ELAVL4, ELFN2, ELMOD1, EMX1, ENHO, ENPP6, ENTHD1, EPHB1, EPX, ERBB4, ESCO2, ESM1, ESPN, EXD1, F13B, F9, FABP3, FAIM2, FAM170A, FAM186B, FAM187B, FAM47B, FAM81A, FAM9A, FATE1, FBN3, FBXO39, FCRL4, FCRLA, FDCSP, FGF16, FOLH1, FRK, FRMD1, FRMD5, FRMD7, FSTL4, FYB2, G6PC1, GABRA1, GABRG1, GABRG3, GAD2, GAGE1, GALNT17, GALNT5, GALNT8, GALNTL5, GALP, GALR1, GALR2, GAPDHS, GARIN4, GBA3, GCG, GCSAML, GDF10, GFI1B, GGT6, GJD2, GKN2, GLB1L3, GNRHR, GOLGA6L9, GPR119, GPR141, GPR174, GPR25, GPR39, GPR75, GPR83, GPR85, GRIA4, GRID1, GRID2, GRIK3, GRIK4, GRK7, GRM3, GRM8, GRPR, GSDMC, GSX1, GUCY2C, H1-1, H1-8, H2AC1, H2BC18, H3C2, H4C7, HAVCR1, HECTD4, HEPACAM, HMGB4, HMX1, HOXC11, HOXC12, HOXD8, HPN, HRH3, HS6ST3, HSPB9, HTN1, HTR1A, HTR1B, HTR2C, HTR5A, IAPP, ICAM5, IFNA10, IFNA14, IFNA6, IFNA8, IFNB1, IFNE, IFNL1, IFNL3, IFNW1, IGFN1, IGSF22, IL17A, IL22RA1, IL2RG, IL31, IQCF2, IQUB, IRX5, ITGA8, JAKMIP3, JCHAIN, KASH5, KBTBD12, KCNA2, KCNC1, KCNE2, KCNE3, KCNG3, KCNJ1, KCNJ3, KCNK15, KCTD16, KCTD4, KHDRBS2, KIF12, KIR3DL2, KLHL1, KLHL10, KLHL32, KLHL34, KLHL41, KLK11, KLK4, KLRC4, KLRK1, KPNA5, KRT35, KRT40, KRT74, KRTAP19-1, KRTAP3-1, KRTAP4-4, KRTAP6-3, KY, LCE3D, LCN12, LCN6, LDLRAD1, LECT2, LENEP, LGI1, LGI3, LHFPL3, LHFPL5, LIM2, LIN28A, LIPI, LMAN1L, LMX1A, LONRF3, LPA, LRP1B, LRRC19, LRRC43, LRRC73, LRRIQ1, LUZP4, LY6G5B, LYPD4, LYZL4, MACC1, MAGEB4, MAGEB6, MAP3K19, MAST1, MBD3L2, MBL2, MBTD1, MCF2L, MCHR2, MEP1B, MIA2, MIP, MIXL1, MKX, MLNR, MPP3, MRGPRX1, MRGPRX2, MRGPRX3, MSMB, MST1R, MSTN, MT1H, MTBP, MTNR1A, MUC17, MUC7, MUSK, MYEOV, MYF6, MYH1, MYH2, MYH4, MYH8, MYLK3, MYO15A, MYO18B, MYOM3, MYRIP, NDST3, NEGR1, NEK4, NELL1, NEUROD1, NEUROG2, NIPSNAP3B, NKX2-1, NKX2-5, NKX6-1, NLRP11, NLRP13, NLRP14, NLRP5, NME5, NMNAT3, NPVF, NPY, NPY2R, NR1I3, NRTN, NTM, NTN3, NTSR1, NUDT10, NUDT13, NXPE4, ODAM, ODF1, ODR4, OLIG2, ONECUT2, OOSP2, OPALIN, OPRPN, OR10A2, OR10C1, OR10H1, OR10T2, OR13D1, OR1A1, OR1C1, OR1E1, OR2S2, OR3A3, OR4K1, OR4N4, OR51B2, OR5AK2, OR5L2, OR6K2, OR6N1, OR7D4, OR7G3, OR8D2, ORM2, OTC, OTOP2, OTOS, OTX2, P2RY12, PADI3, PAGE1, PAH, PALM2AKAP2, PAPOLB, PARP15, PASD1, PCDH15, PCDH8, PCDHA1, PCDHA5, PCDHA8, PCDHB1, PCDHB10, PCDHB16, PCDHB5, PCDHB8, PCDHGA2, PCDHGA3, PCP2, PCSK1, PCSK2, PDC, PDILT, PDZD9, PF4, PFKFB1, PGAM2, PHF21B, PKD2L2, PKDREJ, PLA2G3, PLCH1, PLCZ1, PLG, PLIN5, PLPPR3, PLPPR5, PMP2, PNLIP, PNMA2, PNMA5, POLR3G, POU2AF1, POU3F2, PPARGC1A, PPDPFL, PPFIA2, PPP1R17, PRDM12, PRDM13, PRG3, PRG4, PRM1, PRM2, PRMT8, PROZ, PRR35, PTCH2, PTCRA, PTF1A, PTGDR, PTK6, QTGAL, RAB26, RAB39A, RAB3C, RAB40AL, RBM46, RBPJL, RFPL1, RGS13, RGS7, RGSL1, RHEX, RHO, RHOXF2, RIBC2, RIMBP2, RIMS2, RIPPLY2, RND1, RNF5, RPE65, RRH, RSPO1, RTKN2, S100A2, SAA2, SAGE1, SAMD13, SCGB1D2, SCP2D1, SDR9C7, SEMA3E, SERPINA9, SERPINB11, SERPINB13, SERPINB3, SERTM1, SFRP5, SFTPC, SGCZ, SGIP1, SH3GL2, SHBG, SHCBP1L, SIAH3, SIX6, SLC17A6, SLC17A7, SLC18A2, SLC22A13, SLC22A24, SLC22A25, SLC22A8, SLC25A33, SLC26A3, SLC26A4, SLC26A9, SLC2A2, SLC32A1, SLC34A3, SLC35G3, SLC36A3, SLC39A12, SLC39A2, SLC3A1, SLC4A5, SLC4A9, SLC51B, SLC5A4, SLC5A9, SLC6A3, SLC6A5, SLC7A14, SLC7A3, SLC9C2, SLCO1C1, SLCO6A1, SLIT1, SLITRK5, SLITRK6, SMC1B, SMPX, SMR3A, SMYD1, SNORC, SNX31, SPAG11B, SPAG6, SPANXA1, SPATA17, SPATA33, SPATA4, SPATA6L, SPATS1, SPICE1, SPINK4, SPINK6, SPINK7, SPMIP2, SPRN, SPRR4, SPSB4, SPTBN5, SPTLC3, SPTSSB, SPZ1, SRA1, SRMS, SRPK3, SSX1, SSX2, SSX7, ST6GAL2, ST6GALNAC3, ST6GALNAC5, ST8SIA3, STARD6, STPG2, STRA8, SUCNR1, SULT2A1, SUMO1, SYNGR4, SYT10, SYT13, SYT14, TAAR5, TACR3, TAF7L, TAFA1, TAFA5, TAS2R13, TAS2R20, TAS2R38, TAS2R42, TAS2R8, TAS2R9, TCERG1L, TDRD5, TECRL, TEKT4, TEKT5, TEKTL1, TENT5D, TEX11, TFAP2E, TFF1, TFF2, TGM1, TGM5, THAP2, THRSP, TKTL1, TKTL2, TLR2, TMC2, TMED6, TMEM132B, TMEM132D, TMEM179, TMEM182, TMEM220, TMEM232, TMEM89, TMIE, TMPRSS11B, TMPRSS12, TMSB4Y, TNFRSF18, TNFSF11, TNFSF18, TNNI1, TPH1, TPH2, TPO, TREH, TRIM59, TRMT5, TRPM5, TRPM8, TSGA13, TSPAN16, TSSK2, TSSK4, TTBK1, TTC21B, TTLL10, TTPA, TUBA3C, TUBA8, TXNDC2, TYRP1, UGT2A1, UGT2B10, UGT2B15, UGT2B4, ULBP1, UNC79, USP31, USP44, UTF1, UTS2B, VHLL, VSIG1, VSTM2A, VSTM2L, WDR17, WDR31, WDR49, WDR72, WFDC10A, WFDC11, WNT1, WNT8A, XAGE5, XIRP1, XIRP2, ZC3H11D, ZDHHC19, ZFHX4, ZIC1, ZIC4, ZIC5, ZNF100, ZNF221, ZNF229, ZNF254, ZNF280A, ZNF284, ZNF287, ZNF396, ZNF44, ZNF563, ZNF566, ZNF584, ZNF599, ZNF804B, ZNRF4, ZPLD1, ZSCAN1

Column: pone.0161504.s004.xlsx-S4_Table-Unnamed_3
Caption: significantly (p< 0.05) down-regulated in both NP and PE (n = 846; Fig 4A; **S4 Table**)  Genes down-regulated in both NP and PE placentae.(XLSX)  Click here for additional data file
Genes (787): AANAT, ABCA13, ABCC12, ABCD2, ABCE1, ABCG5, ABCG8, ACMSD, ACSM2A, ADAD1, ADAM11, ADAM22, ADAM32, ADARB2, ADCY2, ADCYAP1, ADH4, AFM, AGMO, AGXT2, AHRR, AIMP1, AJAP1, AKR1C1, AKR1C4, AKR1D1, ALDH1L1, ALX1, ALX4, AMELY, AMPD1, AMPD2, ANGPT4, ANKRD2, ANKRD29, ANKRD30A, ANKRD34B, ANKS4B, ANO4, ANXA10, APOA2, APOA4, APOBEC1, APOH, AQP4, AQP5, ARHGEF4, ASAH2, ASB10, ATP1B4, ATP2A1, ATP2B2, ATP8A1, AVPR1A, AVPR1B, B3GALT1, B4GALNT1, B4GALNT3, BARHL1, BCL2L15, BDH2, BEX5, BHMT, BHMT2, BLK, BPIFB1, BRINP1, BRSK2, BTNL8, C10orf67, C11orf87, C12orf42, C14orf119, C1QTNF9B, C2CD4A, C8A, C9, CA7, CABS1, CACNA1E, CACNA1F, CACNB2, CACNG3, CACNG8, CADM2, CALCA, CAMK2N2, CAPN13, CAPS2, CAPZA3, CASR, CATSPERD, CATSPERT, CBLN1, CCDC110, CCDC141, CCDC38, CCDC57, CCDC70, CCDC71L, CCDC83, CCER1, CCL11, CCL17, CCNA1, CCR5, CCR8, CCSER1, CD101, CD1B, CD226, CD8B, CDH4, CDHR3, CDK15, CDX4, CEACAM3, CEACAM7, CELA3B, CELF3, CELF5, CEP170, CFAP157, CFAP43, CFAP44, CFAP47, CFAP95, CFC1, CFHR2, CFHR3, CFHR4, CFHR5, CHD2, CHD5, CHIA, CHL1, CHRM1, CHST9, CIB4, CIMAP1C, CIMIP6, CLEC3A, CLEC4F, CLPS, CLVS1, CNDP1, CNGA3, CNGA4, CNGB3, CNOT6L, CNTD1, CNTN1, CNTN3, CNTN6, COL10A1, COL19A1, COL4A4, CPB2, CPO, CPXCR1, CRISP1, CRYBA1, CRYBA4, CRYGA, CRYGC, CRYGD, CSMD2, CSMD3, CSN1S1, CSRP3, CST9L, CTAGE1, CTRC, CTTNBP2, CUL3, CUX2, CXorf65, CYP17A1, CYP2A7, CYP2C18, CYP2C19, CYP2C9, CYP3A4, CYP3A7, CYP4F11, CYP4F8, DAB1, DACH2, DAPL1, DCC, DCSTAMP, DDX4, DEFA6, DEFB118, DEFB4A, DENND1B, DGKI, DLGAP2, DMBX1, DMRTA1, DNAH12, DNAH8, DNASE2B, DNMT3L, DRC1, DSG1, DSG3, DUSP21, DYDC1, EEF1A2, EFCAB12, EGF, ELAPOR1, ELAVL2, ELAVL4, ELFN2, ELMOD1, EMX1, ENHO, ENPP6, ENTHD1, EPHB1, EPX, ERBB4, ESCO2, ESM1, ESPN, EXD1, F13B, F9, FABP3, FAIM2, FAM170A, FAM186B, FAM187B, FAM47B, FAM81A, FAM9A, FATE1, FBN3, FBXO39, FCRL4, FCRLA, FDCSP, FGF16, FOLH1, FRK, FRMD1, FRMD5, FRMD7, FSTL4, FYB2, G6PC1, GABRA1, GABRG1, GABRG3, GAD2, GALNT17, GALNT5, GALNT8, GALNTL5, GALP, GALR1, GALR2, GAPDHS, GARIN4, GBA3, GCG, GCSAML, GFI1B, GGT6, GJD2, GKN2, GLB1L3, GNRHR, GOLGA6L9, GPR119, GPR141, GPR174, GPR25, GPR39, GPR75, GPR83, GPR85, GRIA4, GRID1, GRID2, GRIK3, GRIK4, GRK7, GRM3, GRM8, GRPR, GSDMC, GSX1, GUCY2C, H1-1, H1-8, H2AC1, H2BC18, HAVCR1, HECTD4, HEPACAM, HMGB4, HMX1, HOXC11, HOXC12, HOXD8, HPN, HRH3, HS6ST3, HTN1, HTR1A, HTR1B, HTR2C, HTR5A, IAPP, ICAM5, IFNA10, IFNA14, IFNA6, IFNA8, IFNB1, IFNE, IFNL1, IFNL3, IFNW1, IGFN1, IGSF22, IL17A, IL22RA1, IL2RG, IL31, IQCF2, IQUB, IRX5, ITGA8, JAKMIP3, JCHAIN, KASH5, KBTBD12, KCNA2, KCNC1, KCNE2, KCNE3, KCNG3, KCNJ1, KCNJ3, KCNK15, KCTD16, KCTD4, KHDRBS2, KIF12, KIR3DL2, KLHL1, KLHL10, KLHL32, KLHL34, KLHL41, KLK11, KLK4, KLRC4, KLRK1, KPNA5, KRT35, KRT40, KRT74, KRTAP19-1, KRTAP3-1, KRTAP4-4, KRTAP6-3, KY, LCE3D, LCN12, LDLRAD1, LECT2, LENEP, LGI1, LGI3, LHFPL3, LHFPL5, LIM2, LIN28A, LIPI, LMAN1L, LMX1A, LONRF3, LPA, LRP1B, LRRC19, LRRC43, LRRC73, LRRIQ1, LUZP4, LYZL4, MACC1, MAGEB4, MAGEB6, MAP3K19, MAST1, MBD3L2, MBL2, MBTD1, MCF2L, MCHR2, MEP1B, MIP, MIXL1, MKX, MLNR, MPP3, MRGPRX1, MRGPRX2, MRGPRX3, MST1R, MSTN, MT1H, MTBP, MTNR1A, MUC17, MUC7, MUSK, MYEOV, MYF6, MYH1, MYH2, MYH4, MYH8, MYLK3, MYO15A, MYO18B, MYOM3, MYRIP, NDST3, NEGR1, NEK4, NELL1, NEUROD1, NEUROG2, NIPSNAP3B, NKX2-1, NKX2-5, NKX6-1, NLRP11, NLRP13, NLRP14, NLRP5, NME5, NMNAT3, NPVF, NPY, NPY2R, NR1I3, NRTN, NTM, NTN3, NTSR1, NUDT10, NUDT13, NXPE4, ODAM, ODF1, ODR4, OLIG2, ONECUT2, OOSP2, OPALIN, OPRPN, OR10A2, OR10C1, OR10H1, OR10T2, OR13D1, OR1A1, OR1C1, OR1E1, OR3A3, OR4K1, OR4N4, OR5AK2, OR5L2, OR6K2, OR6N1, OR7D4, OR7G3, ORM2, OTC, OTOP2, OTOS, OTX2, P2RY12, PADI3, PAGE1, PAH, PAPOLB, PARP15, PASD1, PCDH15, PCDH8, PCDHA1, PCDHA5, PCDHA8, PCDHB1, PCDHB10, PCDHB5, PCDHB8, PCDHGA2, PCDHGA3, PCP2, PCSK1, PCSK2, PDC, PDILT, PDZD9, PF4, PFKFB1, PGAM2, PHF21B, PKD2L2, PKDREJ, PLA2G3, PLCH1, PLCZ1, PLG, PLIN5, PLPPR3, PLPPR5, PMP2, PNLIP, PNMA2, PNMA5, POLR3G, POU2AF1, POU3F2, PPARGC1A, PPDPFL, PPFIA2, PPP1R17, PRDM12, PRDM13, PRG3, PRG4, PRM1, PRM2, PRMT8, PROZ, PRR35, PTCH2, PTCRA, PTF1A, PTGDR, PTK6, QTGAL, RAB26, RAB39A, RAB3C, RAB40AL, RBM46, RBPJL, RFPL1, RGS13, RGS7, RGSL1, RHO, RHOXF2, RIBC2, RIMBP2, RIMS2, RIPPLY2, RND1, RNF5, RPE65, RRH, RSPO1, RTKN2, S100A2, SAA2, SAGE1, SAMD13, SCGB1D2, SCP2D1, SDR9C7, SEMA3E, SERPINA9, SERPINB11, SERPINB13, SERPINB3, SERTM1, SFRP5, SFTPC, SGCZ, SGIP1, SH3GL2, SHBG, SHCBP1L, SIAH3, SIX6, SLC17A6, SLC17A7, SLC18A2, SLC22A13, SLC22A24, SLC22A25, SLC22A8, SLC25A33, SLC26A3, SLC26A4, SLC26A9, SLC2A2, SLC32A1, SLC34A3, SLC35G3, SLC36A3, SLC39A12, SLC39A2, SLC3A1, SLC4A5, SLC4A9, SLC51B, SLC5A4, SLC5A9, SLC6A3, SLC6A5, SLC7A14, SLC7A3, SLC9C2, SLCO1C1, SLCO6A1, SLIT1, SLITRK5, SLITRK6, SMC1B, SMPX, SMR3A, SMYD1, SNORC, SNX31, SPAG11B, SPAG6, SPANXA1, SPATA17, SPATA33, SPATA4, SPATA6L, SPATS1, SPICE1, SPINK4, SPINK6, SPINK7, SPMIP2, SPRN, SPRR4, SPSB4, SPTBN5, SPTLC3, SPTSSB, SPZ1, SRA1, SRMS, SRPK3, SSX1, SSX2, SSX7, ST6GAL2, ST6GALNAC3, ST6GALNAC5, ST8SIA3, STARD6, STPG2, STRA8, SUCNR1, SULT2A1, SUMO1, SYNGR4, SYT10, SYT13, SYT14, TAAR5, TACR3, TAF7L, TAFA1, TAFA5, TAS2R13, TAS2R20, TAS2R38, TAS2R42, TAS2R8, TAS2R9, TCERG1L, TDRD5, TECRL, TEKT4, TEKT5, TEKTL1, TENT5D, TEX11, TFAP2E, TFF1, TFF2, TGM1, TGM5, THAP2, THRSP, TKTL1, TKTL2, TMC2, TMED6, TMEM132B, TMEM132D, TMEM182, TMEM220, TMEM232, TMEM89, TMIE, TMPRSS11B, TMPRSS12, TMSB4Y, TNFRSF18, TNFSF11, TNFSF18, TNNI1, TPH1, TPH2, TPO, TREH, TRIM59, TRMT5, TRPM5, TRPM8, TSGA13, TSPAN16, TSSK2, TSSK4, TTBK1, TTC21B, TTLL10, TTPA, TUBA8, TXNDC2, TYRP1, UGT2A1, UGT2B10, UGT2B15, UGT2B4, ULBP1, UNC79, USP31, USP44, UTF1, UTS2B, VHLL, VSIG1, VSTM2A, VSTM2L, WDR17, WDR31, WDR49, WDR72, WFDC10A, WFDC11, WNT1, WNT8A, XAGE5, XIRP1, XIRP2, ZC3H11D, ZDHHC19, ZFHX4, ZIC1, ZIC4, ZIC5, ZNF100, ZNF221, ZNF254, ZNF280A, ZNF284, ZNF287, ZNF396, ZNF44, ZNF563, ZNF566, ZNF584, ZNF599, ZNF804B, ZNRF4, ZPLD1, ZSCAN1

Column: pone.0161504.s006.xlsx-S6_Table-S6_Table_Genes_Up-regulated_in_both_PE_and_NP
Caption: of a group of 1076 genes significantly (p<0.05) up-regulated in both NP and PE (**S6 Table**)  Genes Up-regulated in both PE and NP.(XLSX)  Click here for additional data file
Genes (1066): A2M, AARS1, ABCA1, ABCF1, ACADVL, ACER3, ACKR3, ACO1, ACSS1, ACTA2, ACTB, ACTG1, ACTG2, ACTN1, ACTN4, ACTR1A, ACTR2, ADAM12, ADCY3, ADD1, ADGRG6, ADHFE1, ADI1, ADIPOR1, ADIRF, ADM, ADRM1, AGTR1, AHCY, AHCYL1, AHR, AIF1L, AKR1B1, AKR7A2, ALDH9A1, ALKBH5, ALPP, ANKRD13A, ANKS1A, ANP32B, ANXA1, ANXA5, AP2M1, AP2S1, APLNR, APMAP, APOD, APOE, ARCN1, ARF4, ARGLU1, ARHGAP1, ARHGDIA, ARHGDIB, ARHGEF2, ARID3A, ARID5B, ARL6IP1, ARL6IP5, ARL8B, ARPC1A, ARPC3, ARPC5, ARPC5L, ATIC, ATOX1, ATP1A1, ATP5F1A, ATP5F1B, ATP5F1C, ATP5MF, ATP5MG, ATP5PB, ATP5PD, ATP5PF, ATP5PO, ATP6AP1, ATP6AP2, ATP6V0A1, ATP6V0B, ATP6V0D1, ATP6V0E1, ATP6V1A, ATP6V1B1, ATP6V1B2, ATP6V1E1, ATP6V1F, ATP6V1G1, ATXN2, B2M, B4GALT3, BASP1, BCAP31, BCAR3, BET1L, BGN, BHLHE40, BRD2, BRI3, BTBD2, BTG1, BUD31, BZW2, C12orf57, C1QA, C1QB, C1QC, C1orf115, C5orf15, CAB39, CALM1, CALM2, CALM3, CALR, CALU, CAP1, CAPN1, CAPN6, CAPZA2, CARHSP1, CAVIN1, CCN2, CCND1, CCND3, CCNI, CCT8, CD14, CD248, CD46, CD55, CD63, CD68, CD81, CD93, CD99, CD99L2, CDC37, CDC42EP4, CDH5, CDK2AP1, CDKN1C, CDO1, CEBPA, CEBPB, CEBPD, CEMIP2, CENPB, CFD, CFL1, CGA, CGNL1, CHCHD10, CHCHD2, CHPF, CHSY1, CIAO2A, CIRBP, CLCN7, CLDN1, CLDN7, CLEC1A, CLEC3B, CLIC3, CLPTM1, CNBP, CNDP2, CNN3, CNPY2, COASY, COBLL1, COL15A1, COL1A1, COL1A2, COL3A1, COL4A1, COL4A2, COL5A1, COL6A1, COL6A3, COMMD1, COMMD7, COPA, COPB1, COPG1, COPS3, COPS5, COPS7A, COX17, COX4I1, COX5A, COX5B, COX6A1, COX6B1, COX6C, COX7A2, COX7A2L, COX7C, COX8A, COXFA4, CREB3L2, CREG1, CRH, CRIP1, CRIP2, CRISPLD2, CRKL, CRYAB, CSF1R, CSF2RA, CSF3R, CSH1, CSH2, CSHL1, CSNK2B, CSRNP1, CSRP1, CST3, CSTB, CTDSP2, CTNNA1, CTSB, CTSD, CTSL, CXXC5, CYB5B, CYB5R1, CYBA, CYC1, CYP11A1, CYP19A1, DAB2, DACT2, DAD1, DAG1, DAGLB, DAP, DAPK1, DARS1, DAZAP2, DBI, DBNL, DCN, DCTN2, DDA1, DDOST, DDRGK1, DDT, DDX1, DDX5, DEGS1, DEPP1, DLK1, DNAJA1, DNAJA2, DNAJB11, DNAJB2, DNAJB9, DNAJC28, DNAJC8, DNMT1, DPYSL2, DRAP1, DUSP1, DUSP3, DUSP5, DVL3, DYNC1H1, DYNC1LI2, DYNLL1, DYSF, EBI3, EBNA1BP2, ECH1, EEF1A1, EEF1G, EEF2, EFHD1, EFHD2, EFNA1, EHD1, EIF1, EIF3D, EIF3E, EIF3F, EIF3G, EIF3I, EIF3K, EIF3L, EIF3M, EIF4A1, EIF4A2, EIF4A3, EIF4B, EIF4EBP2, EIF4G2, EIF5A, ELOB, EMC4, EML4, ENDOU, ENG, ENO1, ENY2, EPAS1, EPB41L3, EPN1, ERLEC1, ERRFI1, ERVW-1, ETFA, EVA1A, EWSR1, EXPH5, EZR, F13A1, FABP4, FAF2, FAM120AOS, FAM156A, FAM3A, FAM50A, FAU, FBLN1, FBN2, FCGRT, FEM1A, FERMT2, FEZ2, FHDC1, FHL1, FLOT2, FNDC3B, FOS, FOXO4, FRZB, FSCN1, FSTL1, FSTL3, FTL, FUCA1, FURIN, G3BP1, G6PC3, GABARAPL1, GABARAPL2, GAPDH, GARRE1, GATAD2A, GCM1, GDF15, GDI2, GDPD5, GH1, GH2, GHITM, GINM1, GLDC, GLDN, GLG1, GLMP, GLRX, GLRX5, GLTP, GLUD1, GM2A, GNA11, GNAI2, GNB1, GNE, GNG11, GNS, GOLPH3, GORASP2, GPC3, GPNMB, GPR137, GPX3, GPX4, GRAMD2B, GRINA, GRN, GSDME, GSE1, GSPT1, GSTK1, GSTO1, GSTP1, GUK1, GUSB, H1-2, H2AZ1, H2BC12, H2BC21, H3-3A, H4C3, HACL2, HBB, HCLS1, HDAC1, HDAC2, HEBP2, HERPUD1, HEXB, HGS, HIBADH, HIGD2A, HINT1, HLA-A, HLA-B, HLA-E, HMGN1, HNRNPA0, HNRNPA2B1, HNRNPC, HNRNPD, HNRNPH1, HNRNPR, HSD11B2, HSD17B1, HSD17B2, HSD3B1, HSP90AB1, HSP90B1, HSPA8, HSPA9, HSPB1, HSPB8, HSPE1, HTRA1, ID3, IFI30, IFI6, IFITM1, IFITM2, IFITM3, IFNGR1, IFNGR2, IGF2, IGF2BP2, IGF2BP3, IGF2R, IGFBP3, IGFBP4, IGFBP5, IGFBP7, IL18, ILF2, IMP3, IMPA2, IMPDH2, INPPL1, IST1, ISYNA1, ITFG1, ITGA5, ITGB2, ITM2B, ITPRIP, JAM2, JAM3, JMJD8, JUND, KANSL3, KAT6A, KBTBD2, KDELR2, KISS1, KLF2, KLHDC3, KLHL5, KPNB1, KRT19, KRT8, KRT80, KRTCAP2, LAMA5, LAMC1, LAMC3, LAMP1, LAMTOR1, LAPTM4A, LASP1, LCP1, LDB2, LDHA, LEP, LEPROT, LGALS1, LGALS13, LGALS14, LGMN, LHB, LIN28B, LIPA, LITAF, LMBRD1, LMO4, LMOD3, LPCAT3, LPP, LRP10, LSM14A, LSM2, LSM3, LUM, LY6E, LYN, MAGT1, MALSU1, MAN1C1, MAN2A1, MANF, MAOA, MAPK3, MAPRE1, MARCKS, MAT2A, MDH1, MDH2, MEPCE, METAP2, MFAP5, MFGE8, MFSD2A, MGAT1, MGP, MGST2, MGST3, MIF, MKRN1, MLF2, MMADHC, MMD, MMP11, MORC4, MORF4L2, MPP1, MRFAP1, MRPL15, MRPL54, MRPS6, MSRB1, MSRB2, MT2A, MTCH1, MTMR4, MX1, MXD4, MYH10, MYH11, MYH9, MYL12A, MYL12B, MYL6, MYLIP, MYOF, NAA38, NAGK, NAP1L4, NCKAP1, NCOA3, NCOA4, NCSTN, NDEL1, NDFIP2, NDRG1, NDUFA1, NDUFA11, NDUFA12, NDUFA13, NDUFA2, NDUFA3, NDUFA8, NDUFAB1, NDUFB10, NDUFB11, NDUFB2, NDUFB5, NDUFB7, NDUFB8, NDUFS3, NDUFS5, NDUFS6, NDUFS8, NDUFV2, NECTIN3, NEDD8, NET1, NFKB1, NFKBIA, NIBAN2, NINJ1, NNAT, NOP10, NOP53, NPC2, NPM1, NR2F6, NRDC, NSG1, NUCB1, NUP62, OAZ1, OLR1, OSBP, OSTC, OSTF1, PABPC1, PACSIN2, PAGE4, PAM, PAPPA, PAQR7, PARK7, PARP1, PCBP1, PCBP2, PCMT1, PDCD6, PDGFRB, PDHB, PDLIM1, PEA15, PEBP1, PECAM1, PEG3, PERP, PFDN5, PFN1, PGAP3, PGAP6, PGF, PGK1, PGM1, PGRMC1, PGRMC2, PHACTR2, PIK3R2, PIM1, PISD, PITPNB, PJA2, PLAAT3, PLAC1, PLAU, PLCL2, PLIN2, PLIN3, PLOD1, PLTP, PLVAP, PNP, POGLUT3, POLR2A, POLR2F, POLR2H, POMP, PPA1, PPIB, PPP1R11, PPP1R14B, PPP1R15A, PPP2CA, PPP2R1A, PPP4C, PPT1, PRCP, PRDX1, PRDX3, PRDX4, PRDX5, PRDX6, PRG2, PRKAR1A, PRKCSH, PRNP, PRPF8, PRSS8, PSAP, PSG1, PSG11, PSG2, PSG3, PSG9, PSMA3, PSMA5, PSMB1, PSMB10, PSMB2, PSMB3, PSMB4, PSMB5, PSMB6, PSMB7, PSMC1, PSMC2, PSMC3, PSMC5, PSMD7, PSME2, PSMG2, PTBP1, PTBP3, PTMA, PTOV1, PTPN1, PTPN23, PTTG1IP, PUF60, PUM1, RAB11A, RAB31, RAB3GAP1, RAB5A, RAB5B, RAB5IF, RAB7A, RAB8A, RABAC1, RABGAP1, RACK1, RAD23A, RAI14, RALB, RAP1GAP, RARS1, RBM22, RBM23, RBM5, RBX1, RCC2, RCN1, RCN2, REEP5, REXO2, RGCC, RGL2, RHBDD2, RHBDF1, RHEB, RHOA, RHOB, RHOBTB3, RHOC, RHOG, RHOU, RING1, RNASE1, RNASEK, RNASET2, RNF114, RNF149, RNF181, ROMO1, RPL10A, RPL11, RPL12, RPL13A, RPL15, RPL18, RPL18A, RPL19, RPL23, RPL24, RPL26, RPL27, RPL3, RPL30, RPL31, RPL35, RPL35A, RPL36AL, RPL38, RPL39, RPL4, RPL5, RPL6, RPL7A, RPL8, RPL9, RPLP0, RPLP1, RPLP2, RPN1, RPN2, RPS10, RPS11, RPS12, RPS13, RPS14, RPS15A, RPS16, RPS17, RPS19, RPS2, RPS20, RPS24, RPS25, RPS27A, RPS27L, RPS28, RPS29, RPS3, RPS3A, RPS4X, RPS5, RPS6, RPS8, RPS9, RRAGA, RRAS, RRM1, RTF2, RUSF1, RYBP, S100A10, S100A11, S100A4, S100A6, S100A8, S100P, SAE1, SARAF, SAT1, SCAP, SCARB1, SCARB2, SDCBP, SDHB, SEC11A, SEC61G, SELENOP, SELENOW, SEMA3B, SEMA6A, SERF2, SERPINB2, SERPINB6, SERPINE1, SERPINE2, SERPINH1, SET, SF3B2, SF3B4, SFT2D1, SGCE, SGK1, SGPP1, SH3PXD2A, SIDT2, SIL1, SLC16A3, SLC16A4, SLC17A5, SLC20A1, SLC22A11, SLC25A39, SLC25A5, SLC25A51, SLC25A6, SLC2A1, SLC2A3, SLC30A2, SLC31A2, SLC35A5, SLC35B1, SLC38A1, SLC38A2, SLC39A1, SLC3A2, SLC43A2, SLC44A1, SLC44A2, SLC49A4, SLC5A6, SLC7A5, SLC9A1, SLCO2A1, SLIRP, SMAD4, SMARCA4, SMS, SND1, SNRPG, SNX17, SOD1, SOWAHC, SOX18, SPARC, SPARCL1, SPCS1, SPCS2, SPINT2, SPIRE2, SPP1, SPPL2A, SPTAN1, SQSTM1, SRGN, SRP14, SRRM1, SRRM2, SRSF1, SRSF2, SRSF5, SRSF6, SRSF9, SSBP1, SSR4, SSRP1, SSU72, ST3GAL4, STARD10, STAT5B, STK26, STK3, STOM, STOML2, STRAP, STT3A, STT3B, SUMO2, SUMO3, SURF4, SUZ12, SVBP, SYDE1, SYVN1, SZRD1, TACC1, TAF15, TAGLN2, TAX1BP1, TBCA, TBX2, TCEAL9, TCF25, TECR, TENT5A, TFPI, TFPI2, TFRC, TGFBI, TGFBR3, TGM2, TGOLN2, THOC7, TIMMDC1, TIMP1, TIMP2, TKT, TM4SF1, TM9SF2, TM9SF4, TMA7, TMBIM4, TMBIM6, TMCO1, TMED2, TMED3, TMED9, TMEM109, TMEM115, TMEM141, TMEM147, TMEM14C, TMEM179B, TMEM230, TMEM258, TMEM43, TMEM54, TMEM59, TMEM87A, TMEM9B, TMSB10, TMX2, TNFRSF12A, TNFRSF1A, TNFSF10, TNS3, TOMM20, TOMM7, TOP2B, TP53I13, TPD52L2, TPI1, TPP1, TPRG1L, TPT1, TRAM1, TRAM2, TRIR, TRMT112, TRPV6, TSC22D4, TSG101, TSPAN9, TUBA1A, TUBA1B, TUBA1C, TUBB4B, TUSC3, TWIST1, TXN, TXNDC12, TXNDC17, TXNIP, TYROBP, UBA52, UBAC1, UBB, UBE2E1, UBE2M, UBL5, UBXN4, UCK2, UNC50, UQCRC1, UQCRFS1, UQCRQ, URM1, UROD, USP49, VAMP3, VAMP5, VAMP8, VASN, VDAC1, VDAC2, VDAC3, VGLL1, VGLL3, VIM, VPS37C, VPS51, VWF, WARS1, WASL, WBP2, WDR6, WDR83OS, WFS1, XBP1, XRCC5, YAP1, YBX1, YBX3, YIF1A, YIPF3, YIPF6, YPEL5, YRDC, YWHAH, YWHAQ, YY1, ZBED1, ZBED8L, ZFAND5, ZFP36, ZMIZ1, ZNF14, ZNF207, ZNF428, ZSCAN18, ZSWIM8, ZYX

Column: pone.0161504.s006.xlsx-S6_Table-Unnamed_3
Caption: of a group of 1076 genes significantly (p<0.05) up-regulated in both NP and PE (**S6 Table**)  Genes Up-regulated in both PE and NP.(XLSX)  Click here for additional data file
Genes (1059): A2M, AARS1, ABCA1, ABCF1, ACADVL, ACER3, ACKR2, ACKR3, ACO1, ACSS1, ACTA2, ACTB, ACTG1, ACTG2, ACTN1, ACTN4, ACTR1A, ACTR2, ADAM12, ADCY3, ADD1, ADGRG6, ADHFE1, ADI1, ADIPOR1, ADIRF, ADM, ADRM1, AGTR1, AHCY, AHCYL1, AHR, AIF1L, AKR1B1, AKR7A2, ALDH9A1, ALKBH5, ALPP, ANKRD13A, ANKS1A, ANP32B, ANXA1, ANXA5, AOC1, AP2M1, AP2S1, APMAP, APOD, APOE, ARCN1, ARF4, ARGLU1, ARHGAP1, ARHGDIA, ARHGDIB, ARHGEF2, ARID3A, ARID5B, ARL6IP5, ARL8B, ARPC1A, ARPC3, ARPC5, ARPC5L, ATIC, ATOX1, ATP1A1, ATP5F1A, ATP5F1B, ATP5F1C, ATP5MF, ATP5MG, ATP5PB, ATP5PD, ATP5PF, ATP5PO, ATP6AP1, ATP6AP2, ATP6V0A1, ATP6V0B, ATP6V0D1, ATP6V0E1, ATP6V1A, ATP6V1B1, ATP6V1B2, ATP6V1E1, ATP6V1F, ATP6V1G1, ATXN2, B2M, B4GALT3, BASP1, BCAP31, BCAR3, BET1L, BGN, BHLHE40, BRD2, BRI3, BTBD2, BTG1, BUD31, BZW2, C12orf57, C1QA, C1QB, C1QC, C1orf115, C5orf15, CAB39, CALM1, CALM2, CALM3, CALR, CALU, CAP1, CAPN1, CAPN6, CAPZA2, CARHSP1, CAVIN1, CCN2, CCND1, CCND3, CCNI, CCT8, CD14, CD248, CD46, CD55, CD63, CD68, CD81, CD93, CD99, CD99L2, CDC37, CDC42EP4, CDH5, CDK2AP1, CDKN1C, CDO1, CEBPA, CEBPB, CEBPD, CEMIP2, CENPB, CFD, CFL1, CGA, CGB3, CGNL1, CHCHD10, CHCHD2, CHPF, CHSY1, CIAO2A, CIRBP, CLCN7, CLDN1, CLDN7, CLEC1A, CLEC3B, CLIC3, CLPTM1, CNBP, CNDP2, CNN3, CNPY2, COASY, COBLL1, COL15A1, COL1A1, COL1A2, COL3A1, COL4A1, COL4A2, COL5A1, COL6A1, COL6A3, COMMD1, COMMD7, COPA, COPB1, COPG1, COPS3, COPS5, COPS7A, COX17, COX4I1, COX5A, COX5B, COX6A1, COX6B1, COX6C, COX7A2, COX7A2L, COX7C, COX8A, COXFA4, CREB3L2, CREG1, CRH, CRIP1, CRIP2, CRISPLD2, CRKL, CRYAB, CSF1R, CSF2RA, CSF3R, CSH1, CSH2, CSHL1, CSRNP1, CSRP1, CST3, CSTB, CTDSP2, CTNNA1, CTSB, CTSD, CTSL, CXXC5, CYB5B, CYB5R1, CYBA, CYC1, CYP11A1, CYP19A1, DAB2, DACT2, DAD1, DAG1, DAGLB, DAP, DAPK1, DARS1, DAZAP2, DBI, DBNL, DCN, DCTN2, DDA1, DDOST, DDRGK1, DDT, DDX1, DDX5, DEGS1, DEPP1, DLK1, DNAJA1, DNAJA2, DNAJB11, DNAJB2, DNAJB9, DNAJC28, DNAJC8, DNMT1, DPYSL2, DRAP1, DUSP1, DUSP3, DUSP5, DVL3, DYNC1H1, DYNC1LI2, DYNLL1, DYSF, EBI3, EBNA1BP2, ECH1, EEF1A1, EEF1G, EEF2, EFHD1, EFHD2, EFNA1, EHD1, EIF1, EIF3D, EIF3E, EIF3F, EIF3G, EIF3I, EIF3K, EIF3L, EIF3M, EIF4A1, EIF4A2, EIF4A3, EIF4B, EIF4EBP2, EIF4G2, EIF5A, ELOB, EMC4, EML4, ENDOU, ENG, ENO1, ENY2, EPAS1, EPB41L3, EPN1, ERLEC1, ERRFI1, ERVW-1, ETFA, EVA1A, EWSR1, EXPH5, EZR, F13A1, FABP4, FAF2, FAM120AOS, FAM3A, FAM50A, FAU, FBLN1, FBN2, FCGRT, FEM1A, FERMT2, FEZ2, FHDC1, FHL1, FLOT2, FNDC3B, FOS, FOXO4, FRZB, FSCN1, FSTL1, FSTL3, FTL, FUCA1, FURIN, G3BP1, G6PC3, GABARAPL1, GABARAPL2, GAPDH, GARRE1, GATAD2A, GCM1, GDF15, GDI2, GDPD5, GH1, GH2, GHITM, GINM1, GLDC, GLDN, GLG1, GLMP, GLRX, GLRX5, GLTP, GLUD1, GM2A, GNA11, GNAI2, GNB1, GNE, GNG11, GNS, GOLPH3, GORASP2, GPC3, GPNMB, GPR137, GPX3, GPX4, GRAMD2B, GRINA, GRN, GSDME, GSE1, GSPT1, GSTK1, GSTO1, GSTP1, GUK1, GUSB, H1-2, H2AZ1, H2BC12, H2BC21, H3-3A, H4C3, HACL2, HBB, HCLS1, HDAC1, HDAC2, HEBP2, HERPUD1, HEXB, HGS, HIBADH, HIGD2A, HINT1, HLA-A, HLA-B, HLA-E, HMGN1, HNRNPA0, HNRNPA2B1, HNRNPC, HNRNPD, HNRNPH1, HNRNPR, HSD11B2, HSD17B1, HSD17B2, HSD3B1, HSP90AB1, HSP90B1, HSPA8, HSPA9, HSPB1, HSPB8, HSPE1, HTRA1, ID3, IFI30, IFI6, IFITM1, IFITM2, IFITM3, IFNGR1, IFNGR2, IGF2, IGF2BP2, IGF2BP3, IGF2R, IGFBP3, IGFBP4, IGFBP5, IGFBP7, IL18, ILF2, IMPA2, IMPDH2, INPPL1, IST1, ISYNA1, ITFG1, ITGA5, ITGB2, ITM2B, ITPRIP, JAM2, JAM3, JMJD8, JUND, KANSL3, KAT6A, KBTBD2, KDELR2, KISS1, KLF2, KLHDC3, KLHL5, KPNB1, KRT19, KRT8, KRT80, KRTCAP2, LAMA5, LAMC1, LAMC3, LAMP1, LAMTOR1, LAPTM4A, LASP1, LCP1, LDB2, LDHA, LEP, LEPROT, LGALS1, LGALS13, LGALS14, LGMN, LHB, LIN28B, LIPA, LITAF, LMBRD1, LMO4, LMOD3, LPCAT3, LPP, LRP10, LSM14A, LSM2, LSM3, LUM, LY6E, LYN, MAGT1, MALSU1, MAN1C1, MAN2A1, MANF, MAOA, MAPK3, MAPRE1, MAT2A, MDH1, MDH2, MEPCE, METAP2, MFAP5, MFGE8, MFSD2A, MGAT1, MGP, MGST2, MGST3, MIF, MKRN1, MLF2, MMADHC, MMD, MMP11, MORC4, MORF4L2, MPP1, MRFAP1, MRPL15, MRPL54, MRPS6, MSRB1, MSRB2, MT2A, MTCH1, MTMR4, MX1, MXD4, MYH10, MYH11, MYH9, MYL12A, MYL12B, MYL6, MYLIP, MYOF, NAA38, NAGK, NAP1L4, NCKAP1, NCOA3, NCSTN, NDEL1, NDFIP2, NDRG1, NDUFA1, NDUFA11, NDUFA12, NDUFA13, NDUFA2, NDUFA3, NDUFA8, NDUFAB1, NDUFB10, NDUFB11, NDUFB2, NDUFB5, NDUFB7, NDUFB8, NDUFS3, NDUFS5, NDUFS6, NDUFS8, NDUFV2, NECTIN3, NEDD8, NET1, NFKB1, NFKBIA, NIBAN2, NINJ1, NNAT, NOP10, NOP53, NPC2, NPM1, NR2F6, NRDC, NSG1, NUCB1, NUP62, OAZ1, OLR1, OSBP, OSTC, OSTF1, PABPC1, PACSIN2, PAGE4, PAM, PAPPA, PAQR7, PARK7, PARP1, PCBP1, PCBP2, PCMT1, PDCD6, PDGFRB, PDHB, PDLIM1, PEA15, PEBP1, PEG3, PERP, PFDN5, PFN1, PGAP3, PGAP6, PGF, PGK1, PGM1, PGRMC1, PGRMC2, PHACTR2, PIK3R2, PIM1, PISD, PITPNB, PJA2, PLAAT3, PLAC1, PLAU, PLCL2, PLIN2, PLIN3, PLOD1, PLTP, PLVAP, PNP, POGLUT3, POLR2A, POLR2F, POLR2H, POMP, PPA1, PPIB, PPP1R11, PPP1R14B, PPP1R15A, PPP2CA, PPP2R1A, PPP4C, PPT1, PRCP, PRDX1, PRDX3, PRDX4, PRDX5, PRDX6, PRG2, PRKAR1A, PRKCSH, PRNP, PRPF8, PRSS8, PSAP, PSG1, PSG11, PSG2, PSG3, PSG9, PSMA3, PSMA5, PSMB1, PSMB10, PSMB2, PSMB4, PSMB5, PSMB6, PSMB7, PSMC1, PSMC2, PSMC3, PSMC5, PSMD7, PSME2, PSMG2, PTBP1, PTBP3, PTMA, PTOV1, PTPN1, PTPN23, PTTG1IP, PUF60, PUM1, QARS1, RAB11A, RAB31, RAB3GAP1, RAB5A, RAB5B, RAB5IF, RAB7A, RAB8A, RABAC1, RABGAP1, RACK1, RAD23A, RAI14, RALB, RAP1GAP, RARS1, RBM22, RBM23, RBM5, RBX1, RCC2, RCN1, RCN2, REEP5, REXO2, RGCC, RGL2, RHBDD2, RHEB, RHOA, RHOB, RHOBTB3, RHOC, RHOG, RHOU, RING1, RNASE1, RNASEK, RNF114, RNF149, RNF181, ROMO1, RPL10A, RPL11, RPL12, RPL13A, RPL15, RPL18, RPL18A, RPL19, RPL23, RPL24, RPL26, RPL27, RPL3, RPL30, RPL31, RPL35, RPL35A, RPL36AL, RPL38, RPL39, RPL4, RPL5, RPL6, RPL7A, RPL8, RPL9, RPLP0, RPLP1, RPLP2, RPN1, RPN2, RPS10, RPS11, RPS12, RPS13, RPS14, RPS15A, RPS16, RPS19, RPS2, RPS20, RPS24, RPS25, RPS27A, RPS27L, RPS28, RPS29, RPS3, RPS3A, RPS4X, RPS5, RPS6, RPS8, RPS9, RRAGA, RRAS, RRM1, RTF2, RUSF1, RYBP, S100A10, S100A11, S100A4, S100A6, S100A8, S100P, SAE1, SARAF, SARS1, SAT1, SCAP, SCARB1, SCARB2, SDCBP, SDHB, SEC11A, SEC61G, SELENOF, SELENOP, SELENOW, SEMA3B, SEMA6A, SEPTIN9, SERF2, SERPINB2, SERPINB6, SERPINE1, SERPINE2, SERPINH1, SET, SF3B2, SF3B4, SFT2D1, SGCE, SGK1, SGPP1, SH3PXD2A, SIDT2, SIL1, SLC16A3, SLC16A4, SLC17A5, SLC20A1, SLC22A11, SLC25A39, SLC25A5, SLC25A51, SLC25A6, SLC2A1, SLC2A3, SLC30A2, SLC31A2, SLC35A5, SLC35B1, SLC38A1, SLC38A2, SLC39A1, SLC3A2, SLC43A2, SLC44A1, SLC44A2, SLC49A4, SLC5A6, SLC7A5, SLC9A1, SLCO2A1, SLIRP, SMAD4, SMARCA4, SMS, SND1, SNRPG, SNX17, SOD1, SOWAHC, SOX18, SPARC, SPARCL1, SPCS1, SPCS2, SPINT2, SPIRE2, SPP1, SPPL2A, SPTAN1, SQSTM1, SRGN, SRP14, SRRM1, SRRM2, SRSF1, SRSF2, SRSF5, SRSF6, SRSF9, SSBP1, SSR4, SSRP1, SSU72, ST3GAL4, STARD10, STAT5B, STK26, STK3, STOM, STOML2, STRAP, STT3A, STT3B, SUMO2, SUMO3, SURF4, SUZ12, SVBP, SYDE1, SYVN1, SZRD1, TACC1, TAGLN2, TAX1BP1, TBCA, TBX2, TCEAL9, TCF25, TECR, TENT5A, TFPI, TFPI2, TFRC, TGFBI, TGFBR3, TGM2, TGOLN2, THOC7, TIMMDC1, TIMP1, TIMP2, TKT, TM4SF1, TM9SF2, TM9SF4, TMA7, TMBIM4, TMBIM6, TMCO1, TMED2, TMED3, TMED9, TMEM109, TMEM115, TMEM141, TMEM147, TMEM14C, TMEM179B, TMEM230, TMEM258, TMEM43, TMEM54, TMEM59, TMEM87A, TMEM9B, TMSB10, TMX2, TNFRSF12A, TNFRSF1A, TNFSF10, TNS3, TOMM20, TOMM7, TOP2B, TP53I13, TPD52L2, TPI1, TPP1, TPRG1L, TPT1, TRAM1, TRAM2, TRIR, TRMT112, TRPV6, TSC22D4, TSG101, TSPAN9, TUBA1A, TUBA1B, TUBA1C, TUBB4B, TUSC3, TWIST1, TXN, TXNDC12, TXNDC17, TYROBP, UBA52, UBAC1, UBB, UBE2E1, UBE2M, UBL5, UBXN4, UCK2, UNC50, UQCRC1, UQCRFS1, UQCRQ, URM1, UROD, USP49, VAMP3, VAMP5, VAMP8, VASN, VDAC1, VDAC2, VDAC3, VGLL1, VGLL3, VIM, VPS37C, VPS51, VWF, WARS1, WASL, WBP2, WDR6, WDR83OS, WFS1, XBP1, XRCC5, YAP1, YBX1, YBX3, YIF1A, YIPF3, YIPF6, YPEL5, YRDC, YWHAH, YWHAQ, YY1, ZBED1, ZBED8L, ZFAND5, ZFP36, ZMIZ1, ZNF14, ZNF207, ZNF428, ZSCAN18, ZSWIM8, ZYX
